Paper: PMC7452577
Source: Rummagene, which extracts columns of genes from supplementary tables. Genes are given as human symbols even where the study used another organism, and not in the table's order.

Column: mmc1.xlsx-genes_implicated_in_HRR_Repair-List_of_genes_implicated_in_HRR_manually_evaluated_for_variants_in_the_panel_of_cell_lines_with_no_exonic_variants_detceted
Caption: Table S1: Whole Genome sequencing of isogenic cell lines and homologous recombination repair gene analysis
Genes (16): TOPBP1, ATM, ATRX, RPA1, FANCD2, BRIP1, BRCA1, CHEK2, CDK12, FANCA, RAD52, FANCL, PALB2, RAD51, BRCA2, XRCC3
